Paper: PMC7031496
Source: Rummagene, which extracts columns of genes from supplementary tables. Genes are given as human symbols even where the study used another organism, and not in the table's order.

Column: Data_Sheet_1.xlsx-Tsig_LFC_perc_rank-Genes_associated_with_T_cell-cold_tumors_by_Tsig-LFC_method
Caption: CulPRITs (Figure 4B), their corresponding metagene scores, and associated clinical annotations are shown in **Supplementary Datasheet 1**  A series of tables detailing genetic data  Click here for additional data file
Genes (87): AGR2 AKR1C2 AKR1C3 AR ARFGEF3 ATP2C2 B4GALNT4 BMP7 C1QL4 CA12 CA9 CACNA1D CACNG4 CAPN9 CASKIN1 CECR2 CHP2 COL25A1 COL2A1 COL9A3 CPLX2 CREG2 DLX2 DLX3 DNAH2 DSG1 DUSP9 EEF1A2 EREG ESM1 FBN3 FIBCD1 FREM2 FSTL4 GJB6 GPX2 GREB1 GRHL3 HMGA2 IYD KIF1A KRT17 LGALS7B LGR5 MAGEA2 MAGEA3 MAGEA6 MAGEA9B MYT1 NALF2 NOTUM OPRK1 PHGR1 PKP1 PLA2G4F PLPPR1 PNCK PPARGC1A PTPRT PWWP3B RAB3B RAP1GAP RASEF RCOR2 ROBO2 RPS6KA6 SHANK2 SLC15A1 SLITRK6 SOSTDC1 SOX11 SOX3 SPRR1A SPRR1B ST8SIA2 SYT13 SYT7 SYTL5 TENM2 TFF3 TMEM38A TOX3 UNC5D UPK1B WDR72 WNT7B ZIC2

Column: Data_Sheet_1.xlsx-Tsig_SC_perc_rank-Genes_associated_with_T_cell-cold_tumors_by_Tsig-SC_method
Genes (61): ACACA ACLY ACVR2B ADGRA3 ADNP AKAP1 ARHGAP32 CAMSAP2 CAMSAP3 CASKIN1 CBARP CLDN12 CMTM4 CYP51A1 DDR1 DHCR7 EPB41L5 EPCAM ESRP1 EXTL2 F11R FAM168B FASN FNBP1L GTF2IRD1 GTF3C2 HMGCR HMGCS1 HOOK1 ICA1 KCTD3 KDM4B KDM5B KIAA1549 L2HGDH LCLAT1 LRP5 LRP6 MAGI1 MAP7 MIPOL1 MYEF2 MYO10 NCKAP1 ODR4 PCYOX1 PLA2G12A POMT2 PPME1 RAP1GAP RCOR2 RMND5A SUN1 TET3 TOM1L1 TTC3 XPO5 ZCCHC14 ZFYVE9 ZKSCAN2 ZNF74

Column: Data_Sheet_1.xlsx-Csig_LFC_perc_rank-Genes_associated_with_T_cell-cold_tumors_by_Csig-LFC_method
Genes (108): ABCC8 ADGRV1 AGR2 AR ARFGEF3 BCAS1 BMP7 C9orf152 CACNA1D CACNA2D2 CAPN13 CAPN6 CAPN8 CAPN9 CASKIN1 CDKL5 CEACAM5 CECR2 CHP2 CLDN3 CNTFR CNTN3 COL2A1 COL4A6 COL9A3 CRABP1 CYP2W1 DCX DDI2 DUSP9 EEF1A2 EPCAM ERBB4 FADS6 FAM3B FBN3 FREM2 GGT6 GJB1 GPC3 GSTA1 HACD2 HCAR1 HMGCS2 HS6ST3 IGSF9 ILDR2 IYD KIAA1549 KIF1A KLHL23 KSR2 LGR5 LONRF2 MACF1 MAPK4 MSI1 MYT1 NALF2 NCOA2 NCR3LG1 NKAIN1 OCLN PALM3 PCDHGB1 PCSK2 PHGR1 PLA2G4F PLPPR1 PNCK PPP1R1B PRAP1 PRKG2 PRR15L PTPRT PWWP3B RAB3B RAP1GAP RASEF RCOR2 RHCG ROBO2 RPS6KA6 SBK1 SHANK2 SLC16A9 SLC7A4 SLC9A2 SLC9A4 SLITRK6 SOSTDC1 SOX11 SOX21 SYT13 SYTL5 TMEM38A TMPRSS2 TOX3 UGT1A10 UGT1A6 UGT1A9 UPK1B USH1C VTCN1 VWA2 WDR72 WNK2 ZNF704

Column: Data_Sheet_1.xlsx-Csig_SC_perc_rank-Genes_associated_with_T_cell-cold_tumors_by_Csig-SC_method
Genes (90): ACACA ACVR2B ADGRA3 ADGRG1 ADNP AKAP1 ANKRD46 ARHGAP32 ARID2 ATP8B1 ATP9A ATRN BCL7A BPTF CACNA1D CAMSAP3 CASKIN1 CDH1 CECR2 CIPC CMTM4 CUL4A DNAL1 EPB41L5 FAM168B FNBP1L FREM2 GSK3B GTF2IRD1 HHAT HOOK1 ICA1 IFT140 KAT6B KAT7 KCTD3 KDM5B KIAA1549 KLHL23 LRBA LRP5 LRP6 MAGI1 MAP4K3 MAP7 MARVELD2 MFN1 MIPOL1 MYEF2 NCKAP1 NCOA6 OCLN OPHN1 PCYOX1 PLA2G12A PLEKHH1 PLXNB1 PREPL RALGPS1 RAP1GAP RCOR2 RMND5A SALL2 SBK1 SH3RF1 SHANK2 SLC25A13 SMARCC1 SOCS7 SPATA6 SUN1 TET3 TMED4 TMTC4 TOM1L1 TRIM45 TTC3 TUB USP22 USP30 USP46 ZCCHC14 ZKSCAN2 ZMYND11 ZNF462 ZNF664 ZNF704 ZNF74 ZNF774 ZNRF3

Column: Data_Sheet_1.xlsx-C1_C2_Signature_Genes-Genes_comprising_the_C1_and_C2_CulPRIT_gene_signatures_are_listed
Genes (330): ABCD3 ACBD3 ADAMTS13 ADNP AFDN AFF4 AKR7L ALDH6A1 ALS2 AMOTL1 ANAPC1 ANKRD17 ANKRD26 AP1M2 APOOL ARB2A ARHGAP5 ARHGAP8 ARHGEF12 ARHGEF17 ASAP2 ASH1L ATAT1 ATE1 ATF2 ATF7 ATG2B ATRN ATXN1L BCAR1 BDP1 BIRC6 BPTF BROX BRWD3 C14orf93 C5orf24 CACFD1 CAMSAP2 CCNT1 CDC42BPB CDC73 CDK16 CEBPZ CEP97 CHD6 CHML CKAP5 CLASP1 CLBA1 CLCN3 CPLANE1 CSE1L CSNK2A3 CTNNB1 CTNND1 CUL5 CXADR DAAM1 DCUN1D1 DDI2 DDX21 DENND2C DHRS11 DHX15 DHX33 DHX40 DHX9 DIP2B DPY19L3 DVL1 EHMT2 EIF3A EIF4G3 EMSY EP300 ERC1 ERG28 ETV3 EXOC6B FAM161B FAM168A FAM234A FAT1 FKTN FNBP1L FRS2 G2E3 GAN GCAT GFM1 GFPT1 GGCT GMCL1 GNA11 GOLGA4 GON4L GPATCH8 GTF2A1 GTF2H3 GTF2I GTF3C3 GTF3C4 GTPBP3 HACD2 HACE1 HEATR1 HEATR5B HECTD1 HECTD4 HMGXB4 IFT70A INTS2 IPO7 IREB2 KAT2A KBTBD7 KDF1 KDM5B KIDINS220 KIF13A KIF1B KLC4 KLHDC10 KLHL11 KLHL27 KLHL28 KMT2C KRABD2 LAMC1 LCOR LMBR1 LMBRD2 LMTK2 LNPK LNX2 LRCH3 LRIG2 LRP12 LRP6 LRRC58 LTN1 MAN1A2 MAP4K5 MAPK6 MAPK8 MATCAP1 MBTPS2 MDN1 MED1 MED13L MIB1 MIGA1 MMAB MMUT MPDZ MRTFB MTA1 MTX2 MTX3 MYO9A N4BP2 NAA25 NBEAL1 NCKAP1 NDC1 NDFIP2 NDUFS1 NECAB3 NEU3 NF1 NIPBL NME4 NOL3 NR2F6 NUMA1 NUP155 OBSL1 PAFAH1B2 PAK4 PALS1 PANK3 PARD3B PCYOX1 PDP2 PDZD8 PHF3 PKN2 PLEKHM3 POLD2 POLR2A POLR3A POMK PPFIA3 PPM1L PRDM10 PREPL PRKAR2A PRKCZ PRPF40B PTPN11 PTPN14 PUM1 PUM2 PUS7 QSER1 RAB17 RAB3GAP2 RAB40C RAC3 RAD50 RAD54L2 RALGAPA2 RALGAPB RANBP2 RBBP5 RBFOX2 RBM26 RBM27 RCCD1 REV3L RGP1 RGPD3 RHBDL1 RIMOC1 ROCK2 RSF1 RTKN RTL6 SAMD4B SBF2 SBNO1 SCAPER SCYL2 SECISBP2L SERINC3 SERINC5 SHC2 SHPRH SKIC3 SLC19A1 SLC25A1 SLC30A6 SLC33A2 SLC35F5 SLC4A3 SLK SLX4IP SMAD5 SMARCAD1 SNX13 SOCS7 SOS2 SOX12 SPAG9 SRRM2 STOX2 STRN STXBP4 SYPL1 TAF1 TAF1L TAF2 TAOK1 TBC1D8B TBCEL TCAF1 TEAD1 TGFBRAP1 TJP1 TM7SF2 TM9SF2 TM9SF3 TMEM9 TNKS TNRC6B TOP1MT TOP2B TOR1AIP2 TRAP1 TRIM33 TRIO TRIP11 TRPM7 TSTD2 TXLNG UBE3A UBR3 UBR5 UBXN7 UCHL5 USF3 USP34 UTP20 VPS37D WDFY3 WDHD1 WDPCP WDR3 WDR31 WDR43 WDR47 WDR6 WDR90 WIPF2 YAP1 YIPF6 YLPM1 ZBTB41 ZFR ZKSCAN1 ZKSCAN8 ZMYM2 ZNF219 ZNF260 ZNF281 ZNF292 ZNF354C ZNF420 ZNF462 ZNF507 ZNF627 ZNF704 ZNF713 ZNF768 ZNF770 ZNF776 ZNF827 ZNF829 ZZZ3

Column: Data_Sheet_1.xlsx-C1_C2_Signature_Genes-Unnamed_3
Genes (52): ACACA ACLY ACVR2B ADNP AKAP1 AKR1C2 AR ARFGEF3 B4GALNT4 CAMSAP2 CASKIN1 CMTM4 CYP51A1 DHCR7 EXTL2 FAM168B FASN FNBP1L GJB6 GPX2 GRHL3 GTF3C2 HMGCR HMGCS1 HOOK1 KCTD3 KDM5B KIAA1549 KRT17 LCLAT1 LGALS7B LRP6 MAGEA2 MAGEA3 MAGEA6 MAGEA9B MAGI1 NCKAP1 ODR4 PCYOX1 PKP1 RASEF RMND5A RPS6KA6 SOX11 SPRR1A SPRR1B ST8SIA2 TET3 TOM1L1 TTC3 XPO5
